Source: Rummagene, which extracts columns of genes from supplementary tables. Genes are given as human symbols even where the study used another organism, and not in the table's order.

Genes (7): C2 C3 RAC1 RAC2 RAC3 SCN2A SCN3A
Column: 42003_2022_3729_MOESM2_ESM.doc-0-Samplea
Caption: for all the genotypes. High Spearman correlations were observed between biological replicates (Supplementary Fig. **1**)  Supplementary Information

Paper: PMC9338098
